Paper: PMC10915522
Gene lists read by software from the paper's tables and supplementary files (Rummagene). Names were converted to human gene symbols, whatever the organism studied; row order is not kept.

Column: mmc2.pdf-0-Unnamed_3
Genes (5): CD59, IL17RA, NRP1, PLA2R1, PTPRJ

Column: mmc2.pdf-1-Unnamed_1
Genes (10): ART4, CD151, CD59, CD82, IL17RA, ITGA5, NRP1, NT5E, PLA2R1, PTPRJ
